Paper: PMC9402578
Gene lists read by software from the paper's tables and supplementary files (Rummagene). Names were converted to human gene symbols, whatever the organism studied; row order is not kept.

Column: 41467_2022_32358_MOESM4_ESM.xlsx-data_1_i2-rQTL_results-gene_name
Caption: The main results of i2-rQTL analysis are available in Supplementary Data **1**  Supplementary Data 1
Genes (1008): LAIR1 LGALS8 NPIPB13 FBXL8 GSTM1 SNX20 TRAP1 MYO7A SH3YL1 LRRC7 CORO6 NLRP1 SULT1A2 DDX60L CRELD2 RPS21 OASL NDUFV3 MCTP2 TEDC1 RETREG1 CCDC32 CDH23 POU2F3 LSM8 RNF167 HSPB6 SFTPB ADGRE2 PYHIN1 ABO NUP98 SRI ASCC3 CLEC2D OGDH TPGS2 ACYP2 PTPRN2 SUN3 MUC1 STAT4 FCRL1 GSTM5 NBPF9 MS4A14 BTD ERCC6L2 BLVRB SDR39U1 ATP11A SKP1 DCAF4 RMDN1 HAP1 BCR COL15A1 JAK1 ATF7IP2 BLOC1S2 IGFLR1 AIMP2 VPS33A SEPTIN9 PGGHG LY6E CXCL16 LRRC37A MED22 PRTFDC1 DPH3 RGPD8 PAM PLEC APOBEC3B SPSB2 CHST15 UBE2C POMZP3 CEACAM21 LRRC27 ADGRE1 ARHGAP26 POLDIP3 ZNF410 ADGRG5 PPA2 DISC1 FAM76B LILRB3 AIDA PIK3CD GAS7 NIBAN3 RBFA AP2S1 KIAA0930 SNX7 DCTN2 OR2L3 MUC20 ARHGAP9 ELOVL5 ELAC2 TBCD PPIA TMBIM4 CCDC7 IL7R POLR2F SORCS1 SLC12A5 PDGFC BEGAIN CDC50A ZNF549 NOMO1 TNFSF13 RNGTT ICAM3 FCGRT CIB1 PRSS2 AKR1C2 FCGR2A STXBP2 SMYD3 IL12RB1 CCNL1 RPS27L HLA-C DIAPH1 TMEM255B ZNF35 CYP17A1 WDR27 SORL1 PSMD6 MRPL43 FCGR2C ACTR8 ENOSF1 KLHL5 NBPF3 FBRSL1 ZYG11B SRP9 AP3M2 CEP20 SLC8B1 GNS TIGAR RCHY1 CLEC7A RASGRP1 KRABD5 YME1L1 ZNF493 SARDH CD8B MRTFA XPNPEP3 TNR ZNF814 SESN1 CYFIP2 ZNF626 ERP29 FLNB BCL2L11 CATSPERG BTN3A1 PMS2 MRPL21 FRY MEAF6 TBC1D31 POLD2 SYS1 ITIH5 MDC1 RSU1 EPSTI1 ARL17B MOCS1 CHFR TXNRD1 SETDB2 DHX36 ZFTRAF1 ADAM8 UBE4B DIDO1 ZNG1A HAGH XKR8 LGALS9 COLQ YPEL3 NAXE FBXO25 ITGAV GCH1 PARP9 LILRB2 TESMIN RABL2A MTNAP1 BAIAP2L2 SIRAL2 PCDHA1 ZNF641 LMF2 TEX9 TPM1 HLA-DRA GSS CRTC3 EIF2A DMKN ZFYVE28 TMEM161B CDK5RAP2 RPS2 PPFIA4 CD8B2 EIF2AK4 UBXN11 TAP2 EPB41L3 EMC1 HLA-DQB1 EXOSC9 ZNF780A SFI1 TRAPPC2L NR1I2 MRE11 CHMP1A CUTA GZMB MICB ADGRG3 PDCD6 NOPCHAP1 ADGRE5 PTGER3 RHBDF2 ERCC2 NAAA CASP8 GCSAML BTN3A2 DAZAP2 FAM3B HAPLN3 ZNF141 ACAA2 BCAS4 ATOSA NAE1 HLA-G IL17RA CLN5 IST1 OSBPL1A FTO MAPKAPK5 KIAA0319L ERN1 GTF2IRD2 ADAM23 CDK11A NDUFB1 CEP70 FTCDNL1 WWP2 TAMM41 NCF4 CNOT6L STPG1 TFCP2 CCHCR1 NBPF26 TBXAS1 TGOLN2 NLE1 MGRN1 MYSM1 USP36 AIG1 TTC39B GFM2 CLEC12B CD300A ENGASE UMODL1 KIAA0586 RGS7 PLEKHB2 LSS ERLEC1 MPRIP CENPN PPP2CB ANKMY1 GIT2 ELP2 POLR2D SLC35F3 RPL13 CTNS ZNF589 PPIE CLEC12A SAR1A EPS15L1 PIGN KLHDC4 MCM9 SERINC2 TFAM TOR1AIP1 CLN8 CD164 AP1M1 KDM4C CDK5RAP3 SLC29A3 ZNF568 DST GPN1 CNTNAP3 ANKRD12 LST1 CDC25B VSTM4 SQSTM1 CR1 SLC3A2 AP1B1 KANSL2 TRPS1 DENND3 METAP1 PDXK TMEM120B JADE2 RAB6A TRIM5 RIGI TK2 EFCAB13 UGGT2 CARS1 PTPRD RMP64 HROB ATP5IF1 TASOR RPS6KA2 G6PC1 MORN4 DHRS4L2 MLX CEP63 ELP5 C15orf40 DLGAP1 TVP23C TRIOBP MYO15B SIGLEC9 RBM23 GCLC ITGA11 GJB6 NDUFB6 CHRNA7 RNF213 LAMTOR3 SRSF10 NBPF12 PTPRB APOBR ARAP1 RAB40B IFT122 U2AF1L4 ANKRD54 IP6K2 PRR13 COA8 ULK3 KIF13A MLH3 MAP2K3 ZNF266 PPP1R9A GSN RPL22L1 CMC2 CLEC18C SLC43A2 SH3BP5 EIF4E2 TMEM176B YTHDC1 ELAPOR1 HAL APLP2 BTN2A1 PASK SCML4 JAML POLR1B RPUSD4 ALKBH2 SUSD3 ZSCAN26 NAT9 ARHGEF3 PSMA4 CNOT1 PPM1K YWHAH HBG1 OTUB2 ID2 CD33 USP14 SCO1 BAX FGF7 ZNF286A NSUN4 MPPE1 CDHR1 RAB3IP MS4A6A TMEM234 SYNRG TNFRSF11A CMPK2 ANKRD53 GATD3 TAF8 SMUG1 CNTLN CAMTA2 DERL1 KLRC2 OAS2 RASGEF1B CD22 BET1L PPIL2 ZNF397 PEX26 NUP50 ITPKB RPS9 TMEM91 RNASEK ZNF155 A4GALT STON2 NLRP7 GDPD5 LILRA2 OPA1 IL18RAP GRAMD1B TMC6 IFI27L1 SLAMF7 GPRC5C VAMP1 MIS12 STK32C GTF2IRD1 MYOM2 SP140 C12orf43 FECH PI15 CAMK2D GSDMB MEGF10 MXRA7 NAA50 EXOC7 ZBTB1 NBPF8 PDE1B ORMDL1 FAAP20 DOCK8 PILRB STRADA NPAS1 SAT2 SPATA6 CYP26B1 ABHD5 SNRPD2 ZNF880 RPL17-C18orf32 ZNF701 TNFSF4 GCSAM EIF4ENIF1 DENND10 DYNC1I2 ULK4 BCL2A1 TDG ARMC7 HLA-A SLC46A3 ALG8 LARGE1 MPI FCER2 ANK2 RNASEH2B SUMF2 TRPM4 COA6 SNX13 SELPLG AAMDC SMPD4 DLG1 PGAP3 HSD17B12 PCNX4 LLGL2 CRADD MANBA ETV1 SCP2 PARP15 SERGEF EMB NT5C3A LDB1 STXBP4 UCHL3 SIRPG KLRD1 BAG1 PXYLP1 NFE2L1 CLEC4E VPS13A CC2D1B DCLK3 ZC3HAV1 COLGALT2 CHURC1 ZBTB20 LYZ ZFAND1 THEMIS PLXDC1 PMF1 MVK COL25A1 TNFRSF1A RPS16 C2orf92 LGI3 GGA1 RPGRIP1L THEMIS2 SLC19A2 ABI1 MON1B TBC1D23 ZFYVE19 AKIP1 MED13L PLD2 SMAP1 WBP2 CCDC88A PMF1-BGLAP ZSWIM1 FCRLA AFF1 TRMO RBCK1 CAST ANKRD36B STK16 PRRT2 DEK INTS7 VPS53 SP110 NHEJ1 YAF2 AP3S2 RCAN3 WASHC2C ZNF180 MYO10 TESPA1 ZNF528 ERGIC1 FCGR2B MDGA1 PDLIM2 TMTC1 TRIM4 BIN3 KRT86 NMRK1 ITM2C CD209 DMAC2 SLC2A14 ASAH1 ERVK3-1 ZNF124 NCR3 ST3GAL5 WFDC2 UBR4 ZNF283 PSME2 DPP9 MASTL CKLF GGTA1 CXCL14 PIGQ APOBEC3H KCNMA1 MICA CNTRL SCIMP TUBGCP3 CDK2AP2 EPGN ZNF107 HLA-B OAS1 IRF5 PRSS33 SCAMP3 RAB29 MEIS2 NSFL1C CAMSAP1 LIAT1 ACSL5 AVL9 SNX25 VTA1 PEX11G CLEC4A MRPL23 LARS1 UNC50 ADAM29 AIMP1 EIF3C NQO2 RNF157 ABHD3 CALCOCO2 CDK11B ARHGAP42 ZNF211 ADD1 QSOX1 ATPAF1 HSPA1A DGLUCY HENMT1 DUS3L USP32 SNX19 TMEM128 IRF3 TDRD15 MAP3K8 TBL2 AIF1 ASTN2 CPNE5 SSBP3 P4HA1 ZNF506 POLR1D TREM1 DNAJA4 CLEC2A CNDP2 NADSYN1 WIPI2 ZSWIM7 BCCIP MRPL11 MAPKAPK3 MSH3 RNASET2 ARL17A ARRB1 EIF3H DCAF5 TUBGCP2 ZNF320 WIPF1 DCP2 MBP ENTPD4 ZNF365 ADAP1 MGAM DPM2 PIK3IP1 DOCK7 OSBPL9 KIAA0513 TBC1D1 CLDND1 ZNF33A ERICH1 RUNX3 LYRM4 CD55 SPTLC1 ASAH2 ECI2 CCDC30 HS1BP3 MDH2 ICOSLG SPPL2B WNK1 ERMARD NPIPA5 LIAS BRAF FCRL6 RARA COQ7 MOGS SELENON TRAPPC3 TCF25 FDFT1 ACTR1A ITGB2 IFNAR2 SSR1 BACC1 NUDT1 LIG1 LYRM9 RPL31 PARP2 METTL2B MGST2 IL16 MAX EEF1D BIVM HPGD CNN2 MAPKAPK2 NIPAL2 RAB11B H2AZ2 HELQ TLE5 IFFO1 NCR1 MIA3 TTC3 GOSR2 NCAPG2 TRAF3IP3 SCRN3 RPLP0 ZNF623 DHRS4 EFCAB11 OR2Z1 ANKRD36 ITPA LTA4H LY75-CD302 STING1 MS4A7 ADAMTS10 LEMD2 NOTCH2NLA ERAP2 LGR5 ZNF138 SLC36A1 HP HADHB SNRPG ZNF787 MAPK14 UPK3A SMARCE1 SLCO3A1 NEK3 CUL4A ZXDC ARPP21 CARD16 PPIG ATP6V0E2 HEBP2 ERAP1 UIMC1 CTPS1 NTPCR POLR1A TSPAN32 DBNL LILRB1 KLC1 FCGBP ATXN3 TMEM154 S100A5 ZNF765 SAMD12 TIPRL CYTH2 MAP3K7CL RCAN1 MAP4 MGME1 LILRA6 CLNK KALRN ESPN KLF2 PDCD6IP KLRC1 HINT1 ABCC11 HLA-DQB2 ZNF544 TPCN2 PARVB VPS36 DSP CYB561D1 CHST13 TCAF2 TRPM3 CEP41 PCDHA5 MARCHF7 PKN1 GGCT CNBP CFL1 SPG7 NUP85 PKP1 CPT2 SPOCK2 LMTK1 AGAP6 CTDNEP1 FAM221A RUFY3 TRNT1 NUDT7 ZNF718 RNF130 DZANK1 SRGAP2B CAPN12 GRHL3 DEPDC5 LIME1 MKI67 CIITA SRGAP2C SIGLEC10 TUT7 ANKLE2 FEZ2 MEFV PGAP6 GADD45G ZNF573 RPL15 AGAP4 UPK3B TDP2 EMID1 VWC2L LYSMD4 FASTKD1 OS9 IRF8 OXA1L PTBP1 MPP4 TRPC4AP BTNL8 MIA2 ZNF738 BCAP29 SPATA33 TCF12 UPB1 HNRNPM SLC35E2B STUM RCSD1 ANKRD35 IL1RN RPS5 TSPAN3 FBF1 PADI4 ARL6IP4 RPL17 NUTM2A LY9 NUP107 FLOT2 RTKN2 MSANTD1 MIDEAS CR2 LAMTOR4 QTGAL OR2A14 MRPS18C PNMA8A GVQW3 PLB1 ARHGAP5 MYCBPAP VRK3 MRPL37 SNRPC CCDC90B KDELR2 SP100 RNF146 SPRED3 MSRB1 CAPZB USP48 ZNF83 TRIM54 BRCA1 ZNF85 CFAP410 PTGR3 HAX1 IL6R MEF2B ERCC1 FCRL5 MRPS28 PIK3C3 FIG4 EFCAB14 ARHGEF1 PDXDC1 MIF4GD SLC25A26 CLPP SLC39A3 SIRPB1 MARCHF2 B3GAT3 RASGRP4 ZNF419 XRCC4 ZNF235 ARMC8 HERC4 FCGR3B SENP7 ALDH3B1 NAGK PNKD TTC32 NOMO3 CAP2 CCDC82 GANC POFUT2 HLA-F ZNF93 ORC4 PSMG4 POLR2J2 LDHC GSTM2

Column: 41467_2022_32358_MOESM8_ESM.xlsx-data_5_CDSI_i-rQTL_GWAS_co-loca-gene_name
Caption: Supplementary Data 5
Genes (183): ERGIC1 PTPRC SUPT5H SLC38A9 CNDP2 CEP57 RALB FECH IGHMBP2 FANCA LST1 SH3TC1 IFITM2 HP SAP30BP DUSP18 MLH3 TNNT1 BTN3A2 MX2 FYN LRWD1 BTN3A1 RAB5C ARL17B RAB2A OARD1 SPATA33 SLC12A7 NMI RNF44 SLC24A4 MAPKAPK3 ZNG1A DDX39B KLRC4-KLRK1 SP1 TYK2 OSBPL2 PACS1 MGAT1 RPS17 PRKAG1 RNF167 ZNF429 NFYC USP36 CHID1 STAU1 ERAP2 HLA-DPB1 ORMDL1 CTDNEP1 DDB2 TPGS2 IFI16 ATP11A PCMTD1 PARP12 PGGHG PPIE NCAPG2 STX2 ARAP1 RPSA AKR1A1 MDC1 CCDC57 ASAH1 TMTC3 SCAPER TMEM229B PREP HLA-DQB2 CLK3 CEP192 STYXL1 TMEM91 DYNLL1 RHOT2 RBM6 ICAM3 MDGA1 FES RPE C2orf92 CALCOCO2 RBL2 BTN2A1 TRAPPC12 SULT1A2 ZNF568 HLA-B PROCR APOL3 MX1 LGALS9 DIP2B CARD9 MANBA P4HB CUTA KBTBD4 ADGRF3 PRKCD ACP5 FCGRT IL16 GBP3 UBC ZBTB1 SLC68A1 HLA-C ACP6 CNN2 ATXN2L KLHL24 PILRA SIRPB1 COMMD5 KLHL28 MTRFR TYMP RMDN1 BST1 CASP8 PSMB6 RPS2 HLA-F CD36 SLC37A3 UIMC1 SLC9D1 TP53I13 NDUFAF7 BTN3A3 IFI44L DOCK8 AFF1 UVSSA LILRA2 BAG6 VPS33A B4GALT7 SUN2 TMBIM1 RNH1 HSP90B1 CCHCR1 HLA-DQA1 TXNL1 IRF3 NCALD SLU7 CLEC12A OAS1 QPCT NQO2 CAST NUP160 TOR1AIP1 FKRP CHPF2 BRD7 SPG7 CD226 TRIM65 NPEPL1 SH3YL1 MS4A7 WARS1 ACTN4 HLA-DPA1 LY9 CCDC9 IL7R EXTL3 DPP7 DEMA1 CFL1 CEP250 NADSYN1 NOD1

Column: 41467_2022_32358_MOESM5_ESM.xlsx-data_2_i2-rQTL_GWAS_co-localiza-gene_name
Caption: The main results of i**2**  Supplementary Data 2
Genes (303): SIRPG WDR27 WNK1 HSD17B12 TASOR INTS7 AAMDC LAMTOR3 CAMSAP1 FCRLA PIK3IP1 NOMO1 GZMB DMAC2 ICOSLG APOBEC3B DOCK7 FCGR2B GCSAML ERAP1 PNKD HLA-F ATP5IF1 POLR2D DCP2 LYRM4 YPEL3 CLEC2D ACYP2 RPS16 CKLF FCGR2A SIRAL2 RSU1 ZNF320 ZNF641 PGAP6 DOCK8 CRELD2 TPCN2 CNTNAP3 NAAA TMEM161B PTGER3 SPG7 CD55 FCRL6 CCDC32 NAE1 HSPA1A RAB29 BIN3 FCRL1 GOSR2 SELPLG ZBTB20 TRAF3IP3 MLX CLEC12A ZNF549 VPS33A B3GAT3 COL15A1 IL7R RPGRIP1L ZBTB1 IL17RA ARAP1 FTO SLC36A1 MUC20 HLA-DQB2 IL6R APOBR ERAP2 HLA-C CASP8 USP36 TNFRSF11A BTN2A1 CDHR1 LLGL2 SRSF10 SLC2A14 BAX IRF5 MRPL21 TMEM91 LILRA2 MDH2 BTN3A1 SYS1 CR2 RNF213 SSR1 PMF1 LARS1 ANKRD54 TMC6 FCER2 MAX OPA1 POLD2 RBM23 FAM76B PRSS33 GANC GIT2 MAP4 PPIE SEPTIN9 TNFSF13 CYB561D1 CDK5RAP3 MCM9 LYSMD4 ARL17A RTKN2 KIAA0513 MRPL11 USP48 TSPAN32 SPATA33 BLOC1S2 CLN8 CD164 RPL13 HAX1 IP6K2 U2AF1L4 KDELR2 TAP2 LYZ ERN1 GPN1 OSBPL1A STING1 PAM CD33 NAGK BCL2A1 A4GALT ARL6IP4 OASL LMTK1 ELOVL5 HP EIF3H KANSL2 NAA50 FAM3B ASAH1 PPA2 CUTA ELP5 MLH3 ZNF493 PLEC BCAP29 NIPAL2 KCNMA1 TGOLN2 AP1B1 ABO GSS ULK4 KIAA0586 IL18RAP DZANK1 ITPA SRGAP2B HLA-A PARP9 MANBA PADI4 QTGAL GSDMB BTN3A2 PPFIA4 MEF2B PGAP3 TRPS1 PMF1-BGLAP MDC1 HLA-DRA CCHCR1 KLHL5 TEX9 DYNC1I2 ULK3 STAT4 SUMF2 ZFYVE28 MICA DIDO1 LYRM9 FAM221A ORMDL1 NADSYN1 EMB KIAA0930 MYOM2 IL12RB1 CNN2 ZNF419 IRF8 ENOSF1 PTPRB RMDN1 ZNG1A MOGS WASHC2C LRRC37A TBC1D23 PDCD6IP MS4A7 AIF1 MRPL37 SIRPB1 MAPKAPK5 SIGLEC9 RPLP0 TMEM234 LST1 OAS1 ZNF283 LY75-CD302 DGLUCY PKN1 SH3YL1 ELAC2 CNDP2 CNTRL MRPS18C FDFT1 MRPL43 XPNPEP3 TRIOBP HLA-B UIMC1 JAK1 TREM1 ZNF568 CDC25B CHFR USP14 GRAMD1B TOR1AIP1 PIGQ MDGA1 CALCOCO2 RAB11B ZNF410 HLA-DQB1 DEK LY9 TCF25 CTDNEP1 ATP11A TBL2 TNFRSF1A RPS2 MICB METAP1 PSMA4 CNOT1 SNRPC ORC4 EFCAB11 ACSL5 LIME1 ERMARD ITGAV ERLEC1 ICAM3 CUL4A MS4A6A FCGR3B HLA-G CHMP1A MPP4 SPOCK2 NCR3 RNF167 ZNF506 UPB1 SULT1A2 CEP20 TRAPPC2L NUP85 CNTLN SPPL2B TMEM255B DST UBE4B FBF1 ZNF93 EMC1 CCNL1 POU2F3 TBCD MUC1 KLRC2

Column: 41467_2022_32358_MOESM7_ESM.xlsx-data_4_CDSI_i-rQTL_results-gene_name
Caption: available in Supplementary Data 1, 2. Summary statistics are available at Synapse (Accession no. syn332**4**)  Supplementary Data 4
Genes (568): CARD11 FEZ2 ADK STYXL1 PXYLP1 PCSK7 PTBP3 SNAP29 BUD23 ST3GAL5 CNDP2 RBL2 IRGM NMI MGAT1 TAMM41 TOR1AIP1 TCF7 HNRNPU HECTD4 PRDM8 GCDH NUP50 AKR1C2 HLA-DQB2 THOC5 PGAP3 TMEM91 TLR1 GRIP1 ZFYVE16 MX1 IRAG1 MRPL9 PCTP ERAP2 KHNYN PARP14 IMMT AHNAK SAP30BP HLA-DPA1 PTPRC ADGRG1 PGRMC2 FKRP TP53I13 OAS3 USP36 ADGRE1 IPO5 CX3CR1 ANLN PPFIA1 PYROXD1 PRKAG1 CHPF2 IFI16 TPGS2 MGLL NOD1 IL16 ECD PRPF18 PUS3 PTF1A NARS1 RNF167 ACP5 KANSL2 STX2 VNN2 GSKIP PTK2 TRANK1 MLST8 VSTM1 RALB MDC1 RPS2 CTPS1 KMT2E PITRM1 CFDP1 ZHX3 RAB36 NCF4 CHID1 RNF19A ICAM3 KSR1 HYAL2 C2orf92 PRMT2IP OARD1 RAD51C MPPE1 NSUN2 RASSF4 DDX39B PRKCSH CLEC12A SUSD3 LENG8 ATP6V1D ITGB2 ERGIC1 MAN2C1 ATF5 KLHL24 PCM1 FES ACSF3 DELE1 PDE4DIP ATP11A ITM2C UVSSA TFIP11 CIRSR IPO8 RAP1B SLC8B1 TESPA1 DCXR MPRIP OAS1 SLU7 MRPS18C RPTOR RNF44 USP28 SLC9D1 DNTTIP1 VPS28 ARHGEF3 PLCE1 ACOX1 TRAPPC12 KLC3 SIGLEC10 DDB2 ANK1 DUSP16 LAIR1 ACVRL1 BTN3A2 SECTM1 PROSER3 MDGA1 SLC38A6 GNPTAB KBTBD4 BRD7 LY9 NBPF11 GCA CUL7 GTPBP10 ZC3H3 TMEM229B ZNF782 TMEM68 HACE1 UQCRC2 PWP2 STAU1 ZNG1A APOL3 PAK1 SPG7 PDXDC1 SLC43A3 IFI44L BTN2A1 LSP1 TNFAIP2 MGRN1 CYFIP2 ATP6V0A1 TAFA2 GCFC2 VPS33A NAB1 CFAP298 KIAA0586 CASP8 MS4A7 AP1B1 ORAI2 WARS1 BLOC1S1 CPVL GATD3 MED15 PRKCD ASAH1 NPEPL1 OSBPL2 SLC19A1 SLC66A1 ELAPOR1 GAB1 PCGF3 ACTN1 CHMP2A NECTIN3 DPY19L2 NDE1 PLOD1 TBCE LILRB3 RFC4 HLA-C DPP9 CARS2 ACKR2 CEP57 TBK1 CCDC9 PICALM COMMD5 GDI2 ZSWIM7 MTRFR NCALD ADGRF3 IRF3 ARHGAP24 CPNE3 B4GALT7 OLR1 ZNF480 SLC68A1 ATXN2L LGALS9 ORMDL1 HBP1 CARD9 SERPINF2 GCC2 SLC12A7 CHURC1 TREML4 ANO10 ARHGEF5 ERICH6 BOLA2-SMG1P6 SYT4 ZNF875 SNX10 PHLDB3 QPCT CEMIP2 AKAP13 ARPIN-AP3S2 TXNRD1 BAG6 MTHFS HINFP SLC22A16 RAB5C RMDN1 CCHCR1 SP1 SLC2A1 SLC37A3 C22orf23 RPS19 LIPT2 DNAH11 STARD3NL ZCCHC2 C15orf40 FAM228B MTTP HLA-F MEAK7 RBM25 AFF3 ATXN3 WASHC5 CTNNBL1 CDK11A HSP90B1 SRR COA1 FN3KRP FANCA DUSP18 ZNFX1 MYO7A ZBTB1 ARAP1 CRISPLD2 THOP1 SDSL NQO2 NCAPG2 MX2 ZNF737 GSTM1 SH3TC1 TTC12 TRIM16 CCDC78 YME1L1 ABCA7 LILRA2 TCF3 RPE TYMP TMEM156 PIMREG IFITM2 FIGNL1 THEMIS2 LARP4 CARD8 SIRAL2 GLT8D1 CEP78 BTN3A1 DIP2B PTPRB P4HB CD226 LPIN2 PHC1 PGGHG TMBIM6 AMZ2 IL11RA SLC25A26 EXTL3 CCDC57 ASRGL1 PLB1 MANBA TSPAN18 MYO7B NPIPB4 RPS3A TMEM71 PROCR SKAP1 GTF2H2 CACNA1A NBPF10 NTN4 RPL9 RAB2A AFF1 RFXANK TNNT1 SIRPB1 BCAR1 LGALS9B FSD2 CCPG1 LETMD1 ARFGAP2 HP TCF19 SDHC ERICH1 ZNF395 DENND2B TMBIM1 ZNF429 PILRB CEP192 CAST CSGALNACT1 BTN3A3 SUPT5H MKRN1 GFPT2 PDGFRB IRF2 ZNF787 HLA-DPB1 ITGA4 ARHGAP26 MXD3 RHOT2 KLRC4-KLRK1 BTN2A2 FCGR3A NPC1 CTSB MTRF1L CLCN2 CUTA CNN2 RPL17 NKAPD1 FAM111A SH3BP1 NCKAP5 FCGRT CD36 KCTD7 PSMG4 TUBGCP3 HLA-B KIAA0319L CD55 DPP7 STX16 SGK3 JAML OGFOD3 CARF SPATA33 DST NFE2L1 CD68 DENND3 CYP26B1 TSC1 ADGRE2 RBSN PRC1 CNOT2 CAPN12 PREP DEMA1 IFT122 CALCOCO2 IFI44 RNH1 FECH SLFN11 RPSA DTX3 MICAL3 GSDMD DYNLL1 CRLF3 ZNF134 TBC1D17 GBP3 BZW1 PSD4 TYK2 WAC GET1 ZC3H13 INPP4B TBC1D26 NPLOC4 IL7R ZSCAN29 CMTR2 PSMB6 CFL1 FYN GNLY SCAPER TPT1 TLR2 FRS2 ZNF419 ARL17B FBXO25 WNT5B SUN2 SULT1A2 RPS17 ADAM12 DDX59 CEP250 UBC TTC3 PIGH ELP3 DOCK2 RBM6 AURKA PACS1 LINS1 ZNF552 M6PR GM2A MON1B PCMTD1 CD37 CR1 PILRA CSF3R ENOSF1 KLRG1 SEC23B TLR10 MAP2K3 UROS NXPE3 NADSYN1 HLA-DQA1 ACP6 CCND3 PAAF1 PLCG2 TMEM175 PARP12 ARFGAP3 METTL2B NFYC TRIM65 DOCK8 APOL4 MRPL43 NUP160 SLC24A4 GRAPL P2RY14 SPTAN1 NCLN KAT6B TENM4 TXNL1 ETFA LRWD1 PPM1B NPHP3 ACTN4 KNL1 CD22 ZNF568 PACRG GEM KLHL28 CLK3 MLH3 XRRA1 ABHD3 IGHMBP2 DDX60L FYB1 LIG1 TMTC3 HDGFL2 ESRP1 TES TENT4A AKR1A1 TMEM63A NDUFAF7 CCT3 PPIE GLOD4 KBTBD2 SQOR CTDNEP1 ZNF420 MAPKAPK3 UIMC1 CAP1 STEAP1B LST1 BST1 LARP1 SLC38A9 SNX7 MUTYH TBC1D1 SH3YL1
